Paper: PMC6529937
Gene lists read by software from the paper's tables and supplementary files (Rummagene). Names were converted to human gene symbols, whatever the organism studied; row order is not kept.

Column: fimmu-10-01019.nxml--Primer
Caption: Quantstudio 12K flex instrument (ThermoFisher Scientific). Primers used in the assays are listed in **Table 1**  List of primers used in this studyRNASELTLR3TLR2TLR4OAS1OAS2OAS3MX1BST2IRF1IRF8IRF9ISG15IFIT1VSV NPerth H3N2 HANew Caledonia 99 H1N1 HABrisbane 07 H1N1 HACalifornia 09 H1N1 HAPR8 MatrixIRF9 ChIPIFIT1 ChIPMX1 ChIPBST2 ChIPGAPDHUBCSDHA
Genes (17): BST2 GAPDH IFIT1 IRF1 IRF8 IRF9 ISG15 MX1 OAS1 OAS2 OAS3 RNASEL SDHA TLR2 TLR3 TLR4 UBC

Column: Table_1.xlsx-IRF1_dependent_downregulated-gene; Table_1.xlsx-IRF1_dependent_downregulated-gene_1
Caption: of ~80 genes by the IRF1 KO cells than parent cells (Figure 5A and **Dataset 1**)  Click here for additional data file
Genes (263): ACOT11 ACP5 ADAM8 ADAMTS2 ADAP1 ADGRG1 ADM2 AEBP1 AFAP1L2 AKNA ALDH1L2 ALDH5A1 ALX1 ANKRD65 ANO9 ANXA8 ANXA8L1 AP1M2 APOBEC3G APOE APOL1 APOL3 APOL6 ARHGAP22 ARHGEF3 ARHGEF4 ARRDC4 ASNS ASS1 B3GALNT1 BCAT1 BEX2 BNC1 BST2 C1S C1orf210 C4B_2 CAMK2B CCDC8 CCND2 CD74 CD82 CDC42EP5 CDC50B CDH13 CELSR1 CERS6 CFAP251 CFAP263 CHI3L1 CHST10 CLCA2 CLDN4 CLGN CLMB COL6A2 COL7A1 CPVL CRYBG3 CST6 CSTA CTH CTSO CYP1A1 DDO DDR2 DDX60 DENND2D DHRS3 DLL1 DNAH14 DNAJC12 DSC2 DSC3 DSG3 DUOX1 DUSP9 EFS EGR1 EIF1AY ELAPOR2 ELAVL2 ELMO3 EMB EPCAM EPHA1 EPHX2 ERFE ESPN ETV7 FAM149A FAM167A FAM171A1 FAM171B FAT2 FCHO1 FERMT1 FEZ1 FGF21 FHIT FIBIN FXYD3 FZD6 G0S2 GALNT3 GALNT6 GAREM2 GASK1B GDF15 GGT6 GHR GJB3 GLDC GLT8D2 GPR87 GSPT2 HERC5 HERC6 HOMER1 HOMER2 ICA1 IFFO1 IFI27 IL1A IL20RB IL32 INHBE INPP5D JHY KCNG1 KCTD15 KDM5D KRT16 KRT5 KRT6A LAMB3 LAMC2 LARGE2 MACROH2A2 MAP7 MAPK13 MARVELD3 MDFI MFAP2 MGMT MOXD1 MPZL2 MRAP2 MRAS MX1 MYO1D NFE2L3 NGF NIBAN1 NIPAL2 NME5 NRG1 NTF4 NUPR1 OAS2 PARP8 PARVB PCBP3 PCDH1 PCDHAC2 PCDHB2 PCDHB5 PDE9A PDZK1IP1 PENK PKIA PKP1 PLA2G4A PLAAT4 PLAC1 PLBD1 PLCH2 PLEKHG6 POPDC1 PRKCQ PROM2 PRRG4 PRSS8 PSD4 PTER RAB38 RAB7B RARRES2 RASIP1 RASSF9 RCOR2 RETREG1 RGS2 RGS7 RIBC2 RNASEL ROR2 S100A14 S100A9 SAA1 SACK1F SAMD9L SCIN SEMA4A SERF1B SERPINA1 SERPINA3 SERPINB5 SERPINF1 SFMBT2 SH3BGRL2 SH3PXD2A SH3RF2 SH3YL1 SIMC1 SLAIN1 SLC1A3 SLC2A9 SLC37A2 SLC7A8 SMCO4 SNAI2 SNCG SNX10 SPATA18 SPATA6 SRSF12 ST14 STEAP1 STEAP2 SUGCT SVIP SYK SYT8 SYTL1 TC2N TCEAL7 THNSL2 TIMP3 TLR2 TLR3 TMC4 TMC6 TMEM117 TMEM40 TNFAIP3 TPD52L1 TRAM1L1 TRIB3 TRIM22 TXNIP U2AF1 UCN2 UGT1A6 UGT3A2 UNC5B VGLL1 WDR17 WNT10A XAF1 ZC4H2 ZDBF2 ZNF83

Column: Table_1.xlsx-IRF1_dependent_upregulated-gene; Table_1.xlsx-IRF1_dependent_upregulated-gene_1
Caption: of ~80 genes by the IRF1 KO cells than parent cells (Figure 5A and **Dataset 1**)  Click here for additional data file
Genes (86): AARD ABCA8 ACKR1 ACSS2 ADRA1B AFF3 ALCAM ANGPT1 ATOH8 CACNG4 CCN2 CCN5 CHRM3 CHST2 CLIC5 CNR1 COL4A3 COL4A4 CPA4 CYP4X1 DCLK1 DKK1 DUSP1 EDN1 EDN2 FABP3 FASN FBXO32 FHDC1 GAS1 GDA GPNMB GPRC5A GREM1 HMGCS1 HSPA1A HSPA8 ID1 ID3 IGF2 INHA INSIG1 ITGB8 KCNB1 KCNIP3 KCNJ2 KLRG2 KRT80 KRT81 LDLR LSS MCTP1 MGLL MSMO1 NETO1 NID2 NKX2-1 NMU NPR3 NR3C2 NTF3 PADI2 PCDH20 PCSK9 PDE10A PDE3A PDPN PLPP3 PPP1R16B PRKG2 PRSS23 PRUNE2 PTGER2 PTGER4 RASGRF1 RBP4 RGCC SLITRK6 THBS1 TMEM47 TUBB3 VWA5A WNT5A WNT7B WSCD1 ZNF385D

Column: Table_1.xlsx-All-gene
Caption: of ~80 genes by the IRF1 KO cells than parent cells (Figure 5A and **Dataset 1**)  Click here for additional data file
Genes (349): AARD ABCA8 ACKR1 ACOT11 ACP5 ACSS2 ADAM8 ADAMTS2 ADAP1 ADGRG1 ADM2 ADRA1B AEBP1 AFAP1L2 AFF3 AKNA ALCAM ALDH1L2 ALDH5A1 ALX1 ANGPT1 ANKRD65 ANO9 ANXA8 ANXA8L1 AP1M2 APOBEC3G APOE APOL1 APOL3 APOL6 ARHGAP22 ARHGEF3 ARHGEF4 ARRDC4 ASNS ASS1 ATOH8 B3GALNT1 BCAT1 BEX2 BNC1 BST2 C1S C1orf210 C4B_2 CACNG4 CAMK2B CCDC8 CCN2 CCN5 CCND2 CD74 CD82 CDC42EP5 CDC50B CDH13 CELSR1 CERS6 CFAP251 CFAP263 CHI3L1 CHRM3 CHST10 CHST2 CLCA2 CLDN4 CLGN CLIC5 CLMB CNR1 COL4A3 COL4A4 COL6A2 COL7A1 CPA4 CPVL CRYBG3 CST6 CSTA CTH CTSO CYP1A1 CYP4X1 DCLK1 DDO DDR2 DDX60 DENND2D DHRS3 DKK1 DLL1 DNAH14 DNAJC12 DSC2 DSC3 DSG3 DUOX1 DUSP1 DUSP9 EDN1 EDN2 EFS EGR1 EIF1AY ELAPOR2 ELAVL2 ELMO3 EMB EPCAM EPHA1 EPHX2 ERFE ESPN ETV7 FABP3 FAM149A FAM167A FAM171A1 FAM171B FASN FAT2 FBXO32 FCHO1 FERMT1 FEZ1 FGF21 FHDC1 FHIT FIBIN FXYD3 FZD6 G0S2 GALNT3 GALNT6 GAREM2 GAS1 GASK1B GDA GDF15 GGT6 GHR GJB3 GLDC GLT8D2 GPNMB GPR87 GPRC5A GREM1 GSPT2 HERC5 HERC6 HMGCS1 HOMER1 HOMER2 HSPA1A HSPA8 ICA1 ID1 ID3 IFFO1 IFI27 IGF2 IL1A IL20RB IL32 INHA INHBE INPP5D INSIG1 ITGB8 JHY KCNB1 KCNG1 KCNIP3 KCNJ2 KCTD15 KDM5D KLRG2 KRT16 KRT5 KRT6A KRT80 KRT81 LAMB3 LAMC2 LARGE2 LDLR LSS MACROH2A2 MAP7 MAPK13 MARVELD3 MCTP1 MDFI MFAP2 MGLL MGMT MOXD1 MPZL2 MRAP2 MRAS MSMO1 MX1 MYO1D NETO1 NFE2L3 NGF NIBAN1 NID2 NIPAL2 NKX2-1 NME5 NMU NPR3 NR3C2 NRG1 NTF3 NTF4 NUPR1 OAS2 PADI2 PARP8 PARVB PCBP3 PCDH1 PCDH20 PCDHAC2 PCDHB2 PCDHB5 PCSK9 PDE10A PDE3A PDE9A PDPN PDZK1IP1 PENK PKIA PKP1 PLA2G4A PLAAT4 PLAC1 PLBD1 PLCH2 PLEKHG6 PLPP3 POPDC1 PPP1R16B PRKCQ PRKG2 PROM2 PRRG4 PRSS23 PRSS8 PRUNE2 PSD4 PTER PTGER2 PTGER4 RAB38 RAB7B RARRES2 RASGRF1 RASIP1 RASSF9 RBP4 RCOR2 RETREG1 RGCC RGS2 RGS7 RIBC2 RNASEL ROR2 S100A14 S100A9 SAA1 SACK1F SAMD9L SCIN SEMA4A SERF1B SERPINA1 SERPINA3 SERPINB5 SERPINF1 SFMBT2 SH3BGRL2 SH3PXD2A SH3RF2 SH3YL1 SIMC1 SLAIN1 SLC1A3 SLC2A9 SLC37A2 SLC7A8 SLITRK6 SMCO4 SNAI2 SNCG SNX10 SPATA18 SPATA6 SRSF12 ST14 STEAP1 STEAP2 SUGCT SVIP SYK SYT8 SYTL1 TC2N TCEAL7 THBS1 THNSL2 TIMP3 TLR2 TLR3 TMC4 TMC6 TMEM117 TMEM40 TMEM47 TNFAIP3 TPD52L1 TRAM1L1 TRIB3 TRIM22 TUBB3 TXNIP U2AF1 UCN2 UGT1A6 UGT3A2 UNC5B VGLL1 VWA5A WDR17 WNT10A WNT5A WNT7B WSCD1 XAF1 ZC4H2 ZDBF2 ZNF385D ZNF83
